Paper: PMC4289115 (part 14 of 16)
Source: Rummagene, which extracts columns of genes from supplementary tables. Genes are given as human symbols even where the study used another organism, and not in the table's order.

Column: NIHMS636733-supplement-1.xlsx-Supplementary_Table_7-Unnamed_719
Caption: We searched publically available databases, published reports, and our unpublished sequencing data (**Supplementary Table 1**)
Genes (12): BLTP3B LAIR2 MBD4 MXI1 PPIA RANBP1 RPL24 SEL1L3 SFXN4 TRAPPC3 TTF1 TUBG1

Column: NIHMS636733-supplement-1.xlsx-Supplementary_Table_7-Unnamed_720
Caption: We searched publically available databases, published reports, and our unpublished sequencing data (**Supplementary Table 1**)
Genes (12): LAMC2 MBNL1 MYC PPID RANGAP1 RPL31 SEMA4A SIVA1 TRIM62 TTF2 TULP3 USO1

Column: NIHMS636733-supplement-1.xlsx-Supplementary_Table_7-Unnamed_721
Caption: We searched publically available databases, published reports, and our unpublished sequencing data (**Supplementary Table 1**)
Genes (11): LARP4 MC2R MYCBP PPIE RBBP6 SEMA4C SKP2 TRIM8 TTI1 TYK2 USP27X

Column: NIHMS636733-supplement-1.xlsx-Supplementary_Table_7-Unnamed_722
Caption: We searched publically available databases, published reports, and our unpublished sequencing data (**Supplementary Table 1**)
Genes (12): LARP4B MC5R MYL4 PPP1CB RBFA RPL35A SEPSECS SLA TRNAU1AP TTK U2AF1 USP3

Column: NIHMS636733-supplement-1.xlsx-Supplementary_Table_7-Unnamed_723
Caption: We searched publically available databases, published reports, and our unpublished sequencing data (**Supplementary Table 1**)
Genes (12): LARP7 MCC NAA38 PPP1R12A RBM12 RPL36AL SERPINB1 SLAMF8 TRUB1 TTYH2 UBE2D3 USP34

Column: NIHMS636733-supplement-1.xlsx-Supplementary_Table_7-Unnamed_724
Caption: We searched publically available databases, published reports, and our unpublished sequencing data (**Supplementary Table 1**)
Genes (12): LARS2 MCM2 NAMPT PPP1R12C RBM25 RPL37 SERPINB6 SLC11A2 TSKU TUBA1B UBE2G2 USP37

Column: NIHMS636733-supplement-1.xlsx-Supplementary_Table_7-Unnamed_725
Caption: We searched publically available databases, published reports, and our unpublished sequencing data (**Supplementary Table 1**)
Genes (12): LBR MCM4 NAP1L4 PPP1R3D RBM26 RPLP0 SESN2 SLC16A1 TTC39A TUBGCP3 UBE2K USP9X

Column: NIHMS636733-supplement-1.xlsx-Supplementary_Table_7-Unnamed_726
Caption: We searched publically available databases, published reports, and our unpublished sequencing data (**Supplementary Table 1**)
Genes (12): LCP1 MCM5 NAPA PPP1R7 RBM28 RPN1 SETD7 SLC17A9 TTLL7 TXNL4A UBL3 UTRN

Column: NIHMS636733-supplement-1.xlsx-Supplementary_Table_7-Unnamed_727
Caption: We searched publically available databases, published reports, and our unpublished sequencing data (**Supplementary Table 1**)
Genes (12): LDHA MCM6 NARF PPP2CA RCC1 RPS14 SFXN4 SLC19A1 TUBGCP2 TYMS UBQLN1 VAMP4

Column: NIHMS636733-supplement-1.xlsx-Supplementary_Table_7-Unnamed_728
Caption: We searched publically available databases, published reports, and our unpublished sequencing data (**Supplementary Table 1**)
Genes (12): LDHB MDFI NBAS PPP2R1B RCL1 RPS19 SGCB SLC19A2 TUSC2 U2AF1 UBXN1 VEGFA

Column: NIHMS636733-supplement-1.xlsx-Supplementary_Table_7-Unnamed_729
Caption: We searched publically available databases, published reports, and our unpublished sequencing data (**Supplementary Table 1**)
Genes (12): LIAS NBN PTPA RDH10 RPS2 SAXO6 SGTB SLC25A10 TXLNA UBA2 UBXN8 VLDLR

Column: NIHMS636733-supplement-1.xlsx-Supplementary_Table_7-Unnamed_730
Caption: We searched publically available databases, published reports, and our unpublished sequencing data (**Supplementary Table 1**)
Genes (12): LIG1 MDM2 NBR1 PPP3CA RDH13 RPS21 SH2B3 SLC25A12 TXNDC12 UBAP2L UCHL1 VPS39

Column: NIHMS636733-supplement-1.xlsx-Supplementary_Table_7-Unnamed_731
Caption: We searched publically available databases, published reports, and our unpublished sequencing data (**Supplementary Table 1**)
Genes (12): LIG3 ME1 NCBP1 PPP6C RFESD RPS24 SH3BP2 SLC25A19 UBE2C UBE2E1 ULBP1 VPS45

Column: NIHMS636733-supplement-1.xlsx-Supplementary_Table_7-Unnamed_732
Caption: We searched publically available databases, published reports, and our unpublished sequencing data (**Supplementary Table 1**)
Genes (12): LIN7A ME2 NCBP2 PPT2 RFK RPS27L SH3GLB1 SLC25A30 UBE2D3 UBE2J2 UQCR10 VPS8

Column: NIHMS636733-supplement-1.xlsx-Supplementary_Table_7-Unnamed_733
Caption: We searched publically available databases, published reports, and our unpublished sequencing data (**Supplementary Table 1**)
Genes (12): LMNB1 MED1 NCF4 PQBP1 RFTN1 RPS6KA1 SH3PXD2A SLC25A32 UBE2E1 UBE4A UQCRC2 WARS1

Column: NIHMS636733-supplement-1.xlsx-Supplementary_Table_7-Unnamed_734
Caption: We searched publically available databases, published reports, and our unpublished sequencing data (**Supplementary Table 1**)
Genes (12): LMNB2 MED20 NCK1 PRDM8 RPS6KB2 SH3RF3 SLC25A39 TRMT10C UBE2G1 UBE4B USO1 WDFY1

Column: NIHMS636733-supplement-1.xlsx-Supplementary_Table_7-Unnamed_735
Caption: We searched publically available databases, published reports, and our unpublished sequencing data (**Supplementary Table 1**)
Genes (11): MED6 NCOA1 PRDX3 RPS7 SH3YL1 SLC29A1 TRMT10A UBE2I UBIAD1 USP1 WDFY3

Column: NIHMS636733-supplement-1.xlsx-Supplementary_Table_7-Unnamed_736
Caption: We searched publically available databases, published reports, and our unpublished sequencing data (**Supplementary Table 1**)
Genes (11): METAP1 NCOR1 PRDX5 RHOF RPS8 SHISA2 SLC29A2 UBE2N UBP1 USP11 WDR33

Column: NIHMS636733-supplement-1.xlsx-Supplementary_Table_7-Unnamed_737
Caption: We searched publically available databases, published reports, and our unpublished sequencing data (**Supplementary Table 1**)
Genes (11): METAP2 NDEL1 PREP RHOT2 RRAS2 SHMT2 SLC2A1 UBE2S UBR4 USP4 WDR45

Column: NIHMS636733-supplement-1.xlsx-Supplementary_Table_7-Unnamed_738
Caption: We searched publically available databases, published reports, and our unpublished sequencing data (**Supplementary Table 1**)
Genes (11): MFAP3 NDFIP1 PRKAB1 RIOK1 RRM1 SHPK SLC2A5 UBL4A UGDH USPL1 WNK1

Column: NIHMS636733-supplement-1.xlsx-Supplementary_Table_7-Unnamed_739
Caption: We searched publically available databases, published reports, and our unpublished sequencing data (**Supplementary Table 1**)
Genes (11): MFN1 NDUFA5 PRKAB2 RMND5B RRM2 SIPA1L2 SLC35G1 UCHL3 UROD UXT WSB1

Column: NIHMS636733-supplement-1.xlsx-Supplementary_Table_7-Unnamed_740
Caption: We searched publically available databases, published reports, and our unpublished sequencing data (**Supplementary Table 1**)
Genes (11): ATP5MK MICB NDUFA8 PRKCSH RNASE3 RRP12 SKA1 SLC37A4 UCK2 VAMP1 WSB2

Column: NIHMS636733-supplement-1.xlsx-Supplementary_Table_7-Unnamed_741
Caption: We searched publically available databases, published reports, and our unpublished sequencing data (**Supplementary Table 1**)
Genes (11): MKI67 NDUFAB1 PRKDC RNASET2 RSAD1 SLC12A6 SLC39A10 UNG USP28 VAPA XIAP

Column: NIHMS636733-supplement-1.xlsx-Supplementary_Table_7-Unnamed_742
Caption: We searched publically available databases, published reports, and our unpublished sequencing data (**Supplementary Table 1**)
Genes (12): LPAR4 MLANA NDUFB5 PRKRA RNF126 RSPRY1 SLC12A9 SLC39A4 URB2 USP33 VASP YIPF4

Column: NIHMS636733-supplement-1.xlsx-Supplementary_Table_7-Unnamed_743
Caption: We searched publically available databases, published reports, and our unpublished sequencing data (**Supplementary Table 1**)
Genes (12): LPXN MMP20 NDUFB6 RNF207 RUVBL1 SLC16A6 SLC40A1 THAP12 USP1 USP4 VCP YIPF6

Column: NIHMS636733-supplement-1.xlsx-Supplementary_Table_7-Unnamed_744
Caption: We searched publically available databases, published reports, and our unpublished sequencing data (**Supplementary Table 1**)
Genes (12): IRAG2 MOB1A NDUFC2 PRMT5 RNGTT RXRA SLC1A4 SLC43A3 USP13 USP48 VDAC2 YPEL5

Column: NIHMS636733-supplement-1.xlsx-Supplementary_Table_7-Unnamed_745
Caption: We searched publically available databases, published reports, and our unpublished sequencing data (**Supplementary Table 1**)
Genes (12): LRRC42 MPHOSPH9 NDUFS4 PRPS2 ROPN1L RYR1 SLC22A15 SLC5A6 UTP11 UTP18 VGF ZBTB41

Column: NIHMS636733-supplement-1.xlsx-Supplementary_Table_7-Unnamed_746
Caption: We searched publically available databases, published reports, and our unpublished sequencing data (**Supplementary Table 1**)
Genes (12): LSM1 MR1 NDUFV2 PRPSAP1 RPAIN S100A10 SLC25A24 SLC7A6 UTP20 UVRAG VPS29 ZBTB46

Column: NIHMS636733-supplement-1.xlsx-Supplementary_Table_7-Unnamed_747
Caption: We searched publically available databases, published reports, and our unpublished sequencing data (**Supplementary Table 1**)
Genes (12): LSM14A MRE11 NEMF PRTN3 RPGRIP1L SAAL1 SLC25A36 SLFNL1 UTP3 VAMP3 VPS52 ZBTB6

Column: NIHMS636733-supplement-1.xlsx-Supplementary_Table_7-Unnamed_748
Caption: We searched publically available databases, published reports, and our unpublished sequencing data (**Supplementary Table 1**)
Genes (12): BUD23 LSM2 MRPL3 NET1 PSAP RPIA SCARB2 SLC25A37 SLIRP VBP1 VGLL4 ZC3H6

Column: NIHMS636733-supplement-1.xlsx-Supplementary_Table_7-Unnamed_749
Caption: We searched publically available databases, published reports, and our unpublished sequencing data (**Supplementary Table 1**)
Genes (12): LSM3 MRPL33 NFATC1 PSEN2 RPL22L1 SDC3 SLC25A40 SMC4 VHL VRK1 WDR4 ZCCHC24

Column: NIHMS636733-supplement-1.xlsx-Supplementary_Table_7-Unnamed_750
Caption: We searched publically available databases, published reports, and our unpublished sequencing data (**Supplementary Table 1**)
Genes (11): DCAF1 LSM4 MRPS14 NFATC3 PPP4R3B PSMA1 SDC4 SLC29A1 TUT7 WDHD1 WDR46

Column: NIHMS636733-supplement-1.xlsx-Supplementary_Table_7-Unnamed_751
Caption: We searched publically available databases, published reports, and our unpublished sequencing data (**Supplementary Table 1**)
Genes (12): ENTR1 LSM5 MRPS31 NFE2 PSMA5 RPL27A SLC2A3 SMYD2 VPS13D WDR43 XK ZER1

Column: NIHMS636733-supplement-1.xlsx-Supplementary_Table_7-Unnamed_752
Caption: We searched publically available databases, published reports, and our unpublished sequencing data (**Supplementary Table 1**)
Genes (11): LSM6 MS4A1 NFE2L2 PSMB1 RPL5 SEC16A SLC30A7 TBC1D31 VPS26A XRCC6 ZMYM2

Column: NIHMS636733-supplement-1.xlsx-Supplementary_Table_7-Unnamed_753
Caption: We searched publically available databases, published reports, and our unpublished sequencing data (**Supplementary Table 1**)
Genes (11): LSM7 MS4A2 NFKB1 PSMB5 RPP40 SEC61A1 SLC36A4 VPS26B WDR77 YIF1A ZMYM5

Column: NIHMS636733-supplement-1.xlsx-Supplementary_Table_7-Unnamed_754
Caption: We searched publically available databases, published reports, and our unpublished sequencing data (**Supplementary Table 1**)
Genes (11): LTA MSH2 NFYB PSMB7 RPS26 SEC61B SLC37A4 VTI1A WEE1 YWHAH ZNF133

Column: NIHMS636733-supplement-1.xlsx-Supplementary_Table_7-Unnamed_755
Caption: We searched publically available databases, published reports, and our unpublished sequencing data (**Supplementary Table 1**)
Genes (12): BEX3 LTK MSH6 NSD2 PSMC4 RPS6KA4 SECTM1 SLC38A2 SNRNP25 WAPL YY1 ZNF174

Column: NIHMS636733-supplement-1.xlsx-Supplementary_Table_7-Unnamed_756
Caption: We searched publically available databases, published reports, and our unpublished sequencing data (**Supplementary Table 1**)
Genes (12): LY86 MAP3K20 MSL3 NGRN PSMC5 RRP1 SELPLG SLC38A5 SNRNP70 WDR11 WNT11 ZNF18

Column: NIHMS636733-supplement-1.xlsx-Supplementary_Table_7-Unnamed_757
Caption: We searched publically available databases, published reports, and our unpublished sequencing data (**Supplementary Table 1**)
Genes (12): LYPLA1 MTA1 PSMD10 RRP12 SEMA3C SLC39A14 SNRPA1 SNU13 WDR48 WRN ZDHHC3 ZNF211

Column: NIHMS636733-supplement-1.xlsx-Supplementary_Table_7-Unnamed_758
Caption: We searched publically available databases, published reports, and our unpublished sequencing data (**Supplementary Table 1**)
Genes (12): M6PR MTDH NIF3L1 PSMD14 RRP15 SEMA4C SLC39A3 SNRPE WDR6 WTAP ZFPL1 ZNF222

Column: NIHMS636733-supplement-1.xlsx-Supplementary_Table_7-Unnamed_759
Caption: We searched publically available databases, published reports, and our unpublished sequencing data (**Supplementary Table 1**)
Genes (12): DNAI4 MAD2L1 MTERF1 NIPSNAP1 PSMD3 RRP1B SEMA4D SLC3A2 SNRPF XPNPEP1 ZKSCAN5 ZNF224

Column: NIHMS636733-supplement-1.xlsx-Supplementary_Table_7-Unnamed_760
Caption: We searched publically available databases, published reports, and our unpublished sequencing data (**Supplementary Table 1**)
Genes (12): MAGEA1 MTF1 NIT2 PSMD5 RRP7A SELENOP SLC7A1 SNRPN WDTC1 XPO1 ZMPSTE24 ZNF230

Column: NIHMS636733-supplement-1.xlsx-Supplementary_Table_7-Unnamed_761
Caption: We searched publically available databases, published reports, and our unpublished sequencing data (**Supplementary Table 1**)
Genes (10): MAGEA4 MTF2 NLK NSD2 PSMD7 RRP9 SLC7A11 SOD2 XRCC5 ZNF12

Column: NIHMS636733-supplement-1.xlsx-Supplementary_Table_7-Unnamed_762
Caption: We searched publically available databases, published reports, and our unpublished sequencing data (**Supplementary Table 1**)
Genes (12): MAGOH MTHFD2 NELFA NMD3 PSMD8 RRS1 SERF1A SLFN13 SORD XRCC6 ZNF134 ZNF274

Column: NIHMS636733-supplement-1.xlsx-Supplementary_Table_7-Unnamed_763
Caption: We searched publically available databases, published reports, and our unpublished sequencing data (**Supplementary Table 1**)
Genes (12): MAK16 MTMR1 NME1 PSME3 RUVBL1 SERINC2 SMARCD1 SORL1 WNT4 YAF2 ZNF136 ZNF277

Column: NIHMS636733-supplement-1.xlsx-Supplementary_Table_7-Unnamed_764
Caption: We searched publically available databases, published reports, and our unpublished sequencing data (**Supplementary Table 1**)
Genes (12): MAN1A2 MUC1 NME7 PSMG1 RUVBL2 SERPINA1 SMCR8 SOX4 WRAP73 YBX1 ZNF142 ZNF311

Column: NIHMS636733-supplement-1.xlsx-Supplementary_Table_7-Unnamed_765
Caption: We searched publically available databases, published reports, and our unpublished sequencing data (**Supplementary Table 1**)
Genes (12): MAP1LC3B MVK NMI PTDSS1 SACS SERPINA5 SMOX SPART XPNPEP1 YWHAB ZNF174 ZNF33B

Column: NIHMS636733-supplement-1.xlsx-Supplementary_Table_7-Unnamed_766
Caption: We searched publically available databases, published reports, and our unpublished sequencing data (**Supplementary Table 1**)
Genes (12): MAP3K4 MX2 NMT1 PTGER2 SAP30 SERPINA6 SMURF1 SPR YIPF1 YWHAE ZKSCAN8 ZNF397

Column: NIHMS636733-supplement-1.xlsx-Supplementary_Table_7-Unnamed_767
Caption: We searched publically available databases, published reports, and our unpublished sequencing data (**Supplementary Table 1**)
Genes (12): MAP3K9 MXRA7 NMT2 PTGES3 SAR1B SERPINE1 SNTB1 SPRYD4 YTHDF2 YY1 ZNF225 ZNF436

Column: NIHMS636733-supplement-1.xlsx-Supplementary_Table_7-Unnamed_768
Caption: We searched publically available databases, published reports, and our unpublished sequencing data (**Supplementary Table 1**)
Genes (12): MAP4K1 MYBL2 NNT PTMA SCAF11 SERPING1 SNX16 SPTLC2 ZBTB17 ZBTB24 ZNF451 ZPR1

Column: NIHMS636733-supplement-1.xlsx-Supplementary_Table_7-Unnamed_769
Caption: We searched publically available databases, published reports, and our unpublished sequencing data (**Supplementary Table 1**)
Genes (12): MAPK11 MYBPC2 NOLC1 PTOV1 SCAMP1 SERPINH1 SORD SQLE ZBTB33 ZBTB44 ZNF274 ZNF518A

Column: NIHMS636733-supplement-1.xlsx-Supplementary_Table_7-Unnamed_770
Caption: We searched publically available databases, published reports, and our unpublished sequencing data (**Supplementary Table 1**)
Genes (12): MAPK8 MYBPH NPAT PTP4A1 SCARB1 SET SP100 SQSTM1 ZBTB48 ZC3H15 ZNF286A ZNF566

Column: NIHMS636733-supplement-1.xlsx-Supplementary_Table_7-Unnamed_771
Caption: We searched publically available databases, published reports, and our unpublished sequencing data (**Supplementary Table 1**)
Genes (12): MAPKAPK5 MYC NPEPPS PTP4A2 SCD SF3A1 SP3 SRFBP1 ZBTB35 ZBTB8A ZNF35 ZNF569

Column: NIHMS636733-supplement-1.xlsx-Supplementary_Table_7-Unnamed_772
Caption: We searched publically available databases, published reports, and our unpublished sequencing data (**Supplementary Table 1**)
Genes (12): MAPRE1 MYCBP NPM3 PTPN1 SCFD2 SFN SPG11 SRGN ZBTB8B ZNF195 ZNF410 ZNF621

Column: NIHMS636733-supplement-1.xlsx-Supplementary_Table_7-Unnamed_773
Caption: We searched publically available databases, published reports, and our unpublished sequencing data (**Supplementary Table 1**)
Genes (11): MYCL NPRL3 PTPN6 SCLY SFXN4 SPRY1 SRM TSLIG1 ZNF22 ZNF593 ZNF623

Column: NIHMS636733-supplement-1.xlsx-Supplementary_Table_7-Unnamed_774
Caption: We searched publically available databases, published reports, and our unpublished sequencing data (**Supplementary Table 1**)
Genes (12): MASP2 MYF6 NPTN PWP1 SCO1 SGCB SRD5A1 SRRT ZC3H12C ZNF250 ZNF641 ZNF7

Column: NIHMS636733-supplement-1.xlsx-Supplementary_Table_7-Unnamed_775
Caption: We searched publically available databases, published reports, and our unpublished sequencing data (**Supplementary Table 1**)
Genes (12): MAT2A MYH15 NOAZFP NQO2 PYCARD SCO2 SGK1 SRD5A3 SRSF11 TUT4 ZNF652 ZNF85

Column: NIHMS636733-supplement-1.xlsx-Supplementary_Table_7-Unnamed_776
Caption: We searched publically available databases, published reports, and our unpublished sequencing data (**Supplementary Table 1**)
Genes (12): MATR3 MYH3 NSMAF POLR1H PYCR1 SCRIB SH2B1 SRGAP2C SSB ZCCHC17 ZNF337 ZNF671

Column: NIHMS636733-supplement-1.xlsx-Supplementary_Table_7-Unnamed_777
Caption: We searched publically available databases, published reports, and our unpublished sequencing data (**Supplementary Table 1**)
Genes (11): KRABD4 MAX MYL1 NT5C PYCR2 SDF2L1 SHC1 SSBP2 SSBP3 ZDHHC18 ZNF35

Column: NIHMS636733-supplement-1.xlsx-Supplementary_Table_7-Unnamed_778
Caption: We searched publically available databases, published reports, and our unpublished sequencing data (**Supplementary Table 1**)
Genes (11): MAZ MYO1A NUDC QDPR RBSN SDHC SHOX2 SSBP4 SSH1 ZNF43 ZNF691

Column: NIHMS636733-supplement-1.xlsx-Supplementary_Table_7-Unnamed_779
Caption: We searched publically available databases, published reports, and our unpublished sequencing data (**Supplementary Table 1**)
Genes (11): MBD2 N4BP2L1 NUDT21 RAB11A SEC62 SIGLEC7 STIP1 ZFYVE27 ZNF789 ZNHIT3 ZNRD2

Column: NIHMS636733-supplement-1.xlsx-Supplementary_Table_7-Unnamed_780
Caption: We searched publically available databases, published reports, and our unpublished sequencing data (**Supplementary Table 1**)
Genes (10): MBD4 NACA NUDT3 RAB1A SEH1L SIKE1 STK11 ZMIZ1 ZNF862 ZWINT

Column: NIHMS636733-supplement-1.xlsx-Supplementary_Table_7-Unnamed_781
Caption: We searched publically available databases, published reports, and our unpublished sequencing data (**Supplementary Table 1**)
Genes (9): COA7 MBNL1 NAE1 NUDT6 RAB3A SIVA1 ST3GAL1 STK33 ZMPSTE24

Column: NIHMS636733-supplement-1.xlsx-Supplementary_Table_7-Unnamed_782
Caption: We searched publically available databases, published reports, and our unpublished sequencing data (**Supplementary Table 1**)
Genes (10): MC2R NAP1L1 NUP107 RAB3GAP2 SENP3 SKP2 ST7L STOM ZMYM1 ZSCAN16

Column: NIHMS636733-supplement-1.xlsx-Supplementary_Table_7-Unnamed_783
Caption: We searched publically available databases, published reports, and our unpublished sequencing data (**Supplementary Table 1**)
Genes (8): MCCC2 NASP NUP153 RAB8A SLC12A4 STAT2 ZMYM4 ZSCAN29

Column: NIHMS636733-supplement-1.xlsx-Supplementary_Table_7-Unnamed_784
Caption: We searched publically available databases, published reports, and our unpublished sequencing data (**Supplementary Table 1**)
Genes (10): MCM2 NAT1 NUP50 RABGEF1 SERBP1 SLC15A3 STC2 STRBP ZMYM6 ZSWIM6

Column: NIHMS636733-supplement-1.xlsx-Supplementary_Table_7-Unnamed_785
Caption: We searched publically available databases, published reports, and our unpublished sequencing data (**Supplementary Table 1**)
Genes (9): MCM3 NBEAL2 NUP54 RAC2 SERF1A SLC19A1 STIM1 SUMO1 ZMYND12

Column: NIHMS636733-supplement-1.xlsx-Supplementary_Table_7-Unnamed_786
Caption: We searched publically available databases, published reports, and our unpublished sequencing data (**Supplementary Table 1**)
Genes (9): MCM4 NBN NUP98 RAD51 SESN3 SLC67A1 STK3 SYNCRIP ZKSCAN7

Column: NIHMS636733-supplement-1.xlsx-Supplementary_Table_7-Unnamed_787
Caption: We searched publically available databases, published reports, and our unpublished sequencing data (**Supplementary Table 1**)
Genes (9): MCM5 NBR1 OAT RAD51AP1 SETD4 SLC29A2 STK39 SYNGR1 ZNF202

Column: NIHMS636733-supplement-1.xlsx-Supplementary_Table_7-Unnamed_788
Caption: We searched publically available databases, published reports, and our unpublished sequencing data (**Supplementary Table 1**)
Genes (8): MCM6 OAZ2 RAD54L SFN SLC2A1 STK4 SYNGR2 ZPR1

Column: NIHMS636733-supplement-1.xlsx-Supplementary_Table_7-Unnamed_789
Caption: We searched publically available databases, published reports, and our unpublished sequencing data (**Supplementary Table 1**)
Genes (9): MCM7 NCAPD2 ODC1 RANBP3 SFPQ SLC2A8 STX16 TAF5L ZNF362

Column: NIHMS636733-supplement-1.xlsx-Supplementary_Table_7-Unnamed_790
Caption: We searched publically available databases, published reports, and our unpublished sequencing data (**Supplementary Table 1**)
Genes (9): NCBP1 OGDH RAP2B SAXO6 SFXN1 SLC2A9 SUCNR1 TARDBP ZNF436

Column: NIHMS636733-supplement-1.xlsx-Supplementary_Table_7-Unnamed_791
Caption: We searched publically available databases, published reports, and our unpublished sequencing data (**Supplementary Table 1**)
Genes (9): MDM2 NCBP2 ORC2 RAPGEF6 SFXN4 SLC35B1 SUPV3L1 TASP1 ZNF445

Column: NIHMS636733-supplement-1.xlsx-Supplementary_Table_7-Unnamed_792
Caption: We searched publically available databases, published reports, and our unpublished sequencing data (**Supplementary Table 1**)
Genes (9): MDM4 NCF4 ORC4 RARA SHPK SLC43A1 SYK TBC1D1 ZNF502

Column: NIHMS636733-supplement-1.xlsx-Supplementary_Table_7-Unnamed_793
Caption: We searched publically available databases, published reports, and our unpublished sequencing data (**Supplementary Table 1**)
Genes (9): MDN1 NCK1 ORC5 RARB SIVA1 SLC43A3 SYNJ1 TBC1D4 ZNF518A

Column: NIHMS636733-supplement-1.xlsx-Supplementary_Table_7-Unnamed_794
Caption: We searched publically available databases, published reports, and our unpublished sequencing data (**Supplementary Table 1**)
Genes (9): ME1 NCKAP1L OXCT1 RBBP4 SKP2 SLC45A1 SYTL1 TBL3 ZNF589

Column: NIHMS636733-supplement-1.xlsx-Supplementary_Table_7-Unnamed_795
Caption: We searched publically available databases, published reports, and our unpublished sequencing data (**Supplementary Table 1**)
Genes (9): ME2 NHERF1 NUCLEOLIN OXSR1 RBBP8 SLAMF8 TAF4B TCF3 ZNF621

Column: NIHMS636733-supplement-1.xlsx-Supplementary_Table_7-Unnamed_796
Caption: We searched publically available databases, published reports, and our unpublished sequencing data (**Supplementary Table 1**)
Genes (9): MEA1 NCOA6 P2RX5 RBL1 SLC11A2 SLTM TAF9 TCOF1 ZNF684

Column: NIHMS636733-supplement-1.xlsx-Supplementary_Table_7-Unnamed_797
Caption: We searched publically available databases, published reports, and our unpublished sequencing data (**Supplementary Table 1**)
Genes (9): MED1 NCOR2 P4HA1 RBM15B SLC12A9 SMAD5 TAGAP TELO2 ZNF721

Column: NIHMS636733-supplement-1.xlsx-Supplementary_Table_7-Unnamed_798
Caption: We searched publically available databases, published reports, and our unpublished sequencing data (**Supplementary Table 1**)
Genes (9): MED20 NDC80 PABPN1 RBM3 SLC16A1 SMARCC2 TANK TET1 ZRANB1

Column: NIHMS636733-supplement-1.xlsx-Supplementary_Table_7-Unnamed_799
Caption: We searched publically available databases, published reports, and our unpublished sequencing data (**Supplementary Table 1**)
Genes (9): MED21 NEK7 PACSIN2 RBM39 SLC17A9 SMARCD1 TAP1 TEX261 ZRANB2

Column: NIHMS636733-supplement-1.xlsx-Supplementary_Table_7-Unnamed_800
Caption: We searched publically available databases, published reports, and our unpublished sequencing data (**Supplementary Table 1**)
Genes (9): MED24 NEK9 PAICS RBM4 SLC19A1 SMARCD3 TAPT1 TFAM ZSWIM5

Column: NIHMS636733-supplement-1.xlsx-Supplementary_Table_7-Unnamed_801
Caption: We searched publically available databases, published reports, and our unpublished sequencing data (**Supplementary Table 1**)
Genes (9): MED6 NFATC1 PAIP1 RBM8A SLC19A2 SNAP47 TATDN3 TFB2M ZYG11B

Column: NIHMS636733-supplement-1.xlsx-Supplementary_Table_7-Unnamed_802
Caption: We searched publically available databases, published reports, and our unpublished sequencing data (**Supplementary Table 1**)
Genes (7): MELK NFATC2IP PAPSS1 RCC1 SLC25A10 SNCG TFDP1

Column: NIHMS636733-supplement-1.xlsx-Supplementary_Table_7-Unnamed_803
Caption: We searched publically available databases, published reports, and our unpublished sequencing data (**Supplementary Table 1**)
Genes (8): MEN1 NFATC3 PARP1 RCL1 SLC25A12 SNRPF TBC1D4 TFRC

Column: NIHMS636733-supplement-1.xlsx-Supplementary_Table_7-Unnamed_804
Caption: We searched publically available databases, published reports, and our unpublished sequencing data (**Supplementary Table 1**)
Genes (8): METAP1 NFKB1 PARVB RECQL SLC25A19 SNX1 TBL1X TGFBRAP1

Column: NIHMS636733-supplement-1.xlsx-Supplementary_Table_7-Unnamed_805
Caption: We searched publically available databases, published reports, and our unpublished sequencing data (**Supplementary Table 1**)
Genes (8): METAP2 NFKB2 PBX3 RECQL5 SLC25A30 SOD1 TCEA3 TGIF2

Column: NIHMS636733-supplement-1.xlsx-Supplementary_Table_7-Unnamed_806
Caption: We searched publically available databases, published reports, and our unpublished sequencing data (**Supplementary Table 1**)
Genes (8): METTL13 NFX1 PCBD1 RFC2 SLC25A32 SON TCF12 TGS1

Column: NIHMS636733-supplement-1.xlsx-Supplementary_Table_7-Unnamed_807
Caption: We searched publically available databases, published reports, and our unpublished sequencing data (**Supplementary Table 1**)
Genes (8): MFAP1 NELFCD NFYB PCCA RFX5 SLC25A39 SORBS1 TCF4

Column: NIHMS636733-supplement-1.xlsx-Supplementary_Table_7-Unnamed_808
Caption: We searched publically available databases, published reports, and our unpublished sequencing data (**Supplementary Table 1**)
Genes (8): MFAP3 NGDN PCCB RGL2 SLC29A1 SP1 TCP11L1 THADA

Column: NIHMS636733-supplement-1.xlsx-Supplementary_Table_7-Unnamed_809
Caption: We searched publically available databases, published reports, and our unpublished sequencing data (**Supplementary Table 1**)
Genes (8): MFN1 NHP2 PCK2 RGS2 SLC29A2 SPARC TES THAP4

Column: NIHMS636733-supplement-1.xlsx-Supplementary_Table_7-Unnamed_810
Caption: We searched publically available databases, published reports, and our unpublished sequencing data (**Supplementary Table 1**)
Genes (8): ALYREF MFNG NKRF PCM1 RHEB SLC2A1 SPCS1 TFAP2E

Column: NIHMS636733-supplement-1.xlsx-Supplementary_Table_7-Unnamed_811
Caption: We searched publically available databases, published reports, and our unpublished sequencing data (**Supplementary Table 1**)
Genes (8): MGAT2 NKTR PCMT1 RHOG SLC2A5 SPIN1 TFE3 TIGD7

Column: NIHMS636733-supplement-1.xlsx-Supplementary_Table_7-Unnamed_812
Caption: We searched publically available databases, published reports, and our unpublished sequencing data (**Supplementary Table 1**)
Genes (8): MICB NLRP3 PCNP RIPK2 SLC35G1 SPINT2 TFEC TIMM10

Column: NIHMS636733-supplement-1.xlsx-Supplementary_Table_7-Unnamed_813
Caption: We searched publically available databases, published reports, and our unpublished sequencing data (**Supplementary Table 1**)
Genes (8): MIF NMB PCTP RLN1 SLC36A4 SPP1 TGFBR1 TIMM13

Column: NIHMS636733-supplement-1.xlsx-Supplementary_Table_7-Unnamed_814
Caption: We searched publically available databases, published reports, and our unpublished sequencing data (**Supplementary Table 1**)
Genes (7): MKI67 NMI PCYT2 RNASET2 SLC37A4 TGIF1 TIMM17A
